Paper: PMC9036134 (part 3 of 32)
Gene lists read by software from the paper's tables and supplementary files (Rummagene). Names were converted to human gene symbols, whatever the organism studied; row order is not kept.

Column: mmc2.xlsx-TableS1-Unnamed_7
Caption: uninfected controls. Among different sets of DEGs identified over time in females and males (**Tables S1**)  Table S1. Female ferrets: Differentially expression genes, related to Figure 2
Genes (1474): A4GALT, ABCA8, ABCD1, ABCG1, ABCG4, ABHD17C, ABHD2, ABLIM2, ABR, ACADSB, ACER2, ACKR5, ACOD1, ACOX2, ACP3, ACSL3, ACSS1, ACSS2, ACTB, ACTC1, ACTG1, ACVRL1, ADAMTS12, ADAMTS13, ADAP1, ADAR, ADGRE1, ADGRE3, ADORA2A, ADRA1B, AEN, AFAP1, AFF1, AFTPH, AGBL3, AGPAT2, AGPAT4, AGTRAP, AIF1, AKAP12, AKAP6, AKAP7, AKIRIN2, ALAS1, ALDH1A1, ALDH1A3, ALDH1L2, ALDH3B1, ALPK1, ALS2CL, AMDHD1, AMELX, AMPD1, ANGPT1, ANGPTL4, ANGPTL6, ANKFY1, ANKRD22, ANKRD33, ANKRD33B, ANKRD42, ANKRD50, ANPEP, ANXA1, ANXA11, ANXA3, ANXA4, ANXA5, ANXA7, AOAH, APBA1, APLNR, APOA2, APOF, AQP9, ARCN1, ARF3, ARG2, ARHGAP15, ARHGAP20, ARHGAP21, ARHGAP26, ARHGAP27, ARHGAP29, ARHGAP44, ARHGEF10L, ARHGEF28, ARID3A, ARID5A, ARL11, ARL14, ARL5B, ARRDC3, ARRDC4, ARSB, ARSL, ART4, ASAH1, ASAP2, ASB11, ASGR2, ASIC1, ASPG, ASPH, ASRGL1, ATAD1, ATF3, ATF6, ATG9B, ATOSB, ATP1A4, ATP1B3, ATP2C1, ATP2C2, ATP6AP1, ATP6AP2, ATP6V0A1, ATP6V0B, ATP6V0C, ATP6V0D1, ATP6V1A, ATP6V1F, ATP6V1H, ATP7B, ATP9A, AURKC, AVIL, AXL, B2M, B3GNT2, B3GNT4, B4GALT6, BAG3, BAHCC1, BAK1, BATF, BATF2, BATF3, BAZ1A, BCAM, BCAP31, BCL2L14, BCL2L15, BCL2L2, BCL3, BCL6, BIRC3, BLOC1S6, BLTP3B, BLVRA, BPI, BRI3, BST1, C11orf52, C19orf38, C1QB, C1QC, C1QTNF12, C1RL, C3orf38, C3orf49, C5AR1, C6orf120, C9orf72, CAB39L, CABP2, CACNA1A, CACNA1D, CACNA1H, CACNG6, CALCOCO2, CALD1, CALR, CAPG, CAPN5, CAPN6, CAPNS1, CARD19, CARD9, CARMIL3, CASP10, CATIP, CATSPER2, CBARP, CC2D2A, CCDC120, CCDC127, CCDC134, CCDC158, CCDC24, CCDC40, CCL2, CCL8, CCN2, CCND3, CCNE2, CCNJ, CCNJL, CCR1, CCR2, CCR5, CD109, CD14, CD151, CD163, CD177, CD207, CD274, CD36, CD5L, CD68, CD81, CD82, CD86, CD9, CD93, CDA, CDC42BPB, CDC42EP2, CDH23, CDH5, CDHR4, CDHR5, CDK18, CDKN1A, CDKN2AIP, CDKN2B, CDS1, CEACAM18, CEBPA, CEBPB, CEBPD, CENPH, CERCAM, CES2, CFAP251, CFAP276, CFAP99, CFLAR, CFP, CGAS, CGNL1, CHAD, CHCHD10, CHD1, CHD5, CHDH, CHI3L1, CHPT1, CHRM3, CHRNB1, CHST11, CHURC1, CIB2, CIMAP1D, CLEC1B, CLEC2A, CLEC2B, CLEC2L, CLEC4D, CLEC4E, CLEC5A, CLEC7A, CLEC9A, CLIP1, CLMP, CLN8, CLRN3, CLU, CLVS2, CMPK2, CMTR1, CMYA5, CNIH2, CNOT8, CNP, CNPY3, CNTLN, COL23A1, COL4A2, COLQ, COMP, COPZ2, CORIN, COTL1, CP, CPA6, CPEB4, CPED1, CPNE2, CPQ, CPT1A, CPVL, CRACR2B, CREM, CRTAC1, CRYGN, CRYM, CSF1R, CSF2RB, CSF3R, CSGALNACT2, CSPG5, CSRNP1, CST3, CTIF, CTSB, CTSS, CTSZ, CTTNBP2NL, CXCL10, CXCL11, CXCL9, CXXC4, CYB5R1, CYB5R4, CYBA, CYP11A1, CYP19A1, CYREN, CYRIA, CYTH4, DACT1, DBNDD2, DCBLD2, DCLK2, DCUN1D3, DDX60, DEGS1, DENND2C, DENND5A, DEPP1, DESI1, DGAT1, DGAT2, DGKI, DGLUCY, DHDH, DHX58, DIMT1, DNAH17, DNAI4, DNAJB9, DNASE1L3, DNM1, DNTT, DOCK7, DOCK8, DOK2, DPEP1, DRAM1, DRD2, DSC1, DTNBP1, DTX2, DTX3L, DUS2, DUSP1, DUSP10, DUSP18, DUSP5, DYNC1I1, DYNLT1, E2F3, EBPL, ECM1, EDEM2, EEF1A2, EEF1AKMT3, EFEMP1, EFHD2, EFNA4, EFNB2, EGF, EHD1, EHD4, EIF2AK2, EIF4EBP1, EIF6, ELL2, ELMO2, ELOVL1, EMILIN2, ENG, ENO1, EPB41L2, EPB41L3, EPDR1, EPHA1, EPHA2, EPOR, EPSTI1, ERAP1, ERAP2, ERBB4, ERG, ERGIC1, ESAM, ESR1, ETNK1, ETNK2, ETS2, ETV6, ETV7, EVI5L, EXT1, F13A1, F2, F2RL3, F5, F9, FABP9, FADS1, FAM110B, FAM13C, FAM171A1, FAM184A, FAM20C, FAM3B, FAM78B, FAP, FAS, FAT3, FBLN1, FBLN2, FBXL5, FBXO6, FBXW8, FCER1G, FCHSD2, FCRL2, FEM1C, FGF1, FGFRL1, FGGY, FGR, FHL3, FHOD3, FKBP5, FLOT1, FLT1, FLVCR2, FMNL2, FN1, FNDC3B, FNIP1, FNIP2, FOLR2, FOSL2, FSAF1, FSCN2, FSTL3, FUCA2, FXYD4, FYB1, FZD4, G0S2, GAB2, GABBR2, GADD45A, GADD45B, GALR1, GAPDH, GAS2L1, GBP1, GCA, GCHFR, GCNT1, GCNT2, GDA, GDF2, GDI1, GFI1B, GGH, GIPC3, GJA5, GLIPR2, GLRX, GLTP, GM2A, GMFG, GNA15, GNAI2, GNAQ, GNAZ, GNB4, GNPAT, GNPDA1, GNS, GOLGA7B, GOLM1, GP1BB, GP5, GP9, GPAT3, GPBAR1, GPR107, GPR141, GPR31, GPR33, GPR68, GPRC5B, GRID2IP, GRINA, GRK7, GRN, GSKIP, GSN, GSR, GSS, GSTM3, GTF2B, GUCY1A1, GUCY1B1, H2BC26, HACD1, HAPLN1, HBEGF, HCAR1, HCK, HDAC5, HDC, HELZ2, HERC5, HERC6, HES4, HEXB, HFE, HHIPL1, HIP1, HIVEP3, HK1, HK3, HLF, HLTF, HLX, HM13, HMOX1, HORMAD1, HPS3, HPSE, HS1BP3, HS3ST1, HSD17B1, HSD17B12, HSD17B14, HSD3B7, HSF4, HSH2D, HSPB1, HSPH1, HTATIP2, HTR7, HYDIN, ICAM1, IDO1, IDO2, IER2, IER3, IER5L, IFI44, IFI44L, IFIH1, IFIT2, IFIT3, IFIT5, IFNGR2, IFT20, IGFBP4, IGSF3, IGSF6, IL10, IL10RB, IL13RA1, IL15, IL17RA, IL17RB, IL18, IL18R1, IL18RAP, IL1RN, IL27, IL4, IL4I1, ILDR2, ING2, INO80E, IQCE, IQCK, IQSEC1, IRAG1, IRF1, IRF2, IRF7, IRS1, ISG15, ISG20, ITGA2B, ITGA6, ITGA9, ITGAM, ITGB2, ITGB5, ITPKC, ITPRID2, ITSN1, JAK2, JAM3, JDP2, JOSD2, JUN, JUNB, KALRN, KCNAB1, KCNC4, KCND1, KCNE3, KCNJ15, KCNJ2, KCNJ5, KCNMB1, KCNQ1, KCTD21, KDM6B, KEAP1, KIF17, KIF24, KIF26A, KLF15, KLF6, KLHL2, KLHL25, KLHL29, KLRF2, KNCN, L3MBTL4, LAMA4, LAMA5, LAMP1, LAMP2, LAMTOR2, LAP3, LAPTM4A, LARGE1, LASP1, LCN2, LCP1, LCP2, LDLRAD3, LEPR, LGALS3BP, LGALS8, LHX3, LIF, LIMCH1, LIMK1, LIMK2, LIN7A, LIPT2, LITAF, LMAN2, LMNTD2, LMO2, LPAR1, LPAR2, LPCAT2, LPIN2, LRG1, LRMDA, LRP10, LRP8, LRPAP1, LRRC15, LRRC25, LRRC27, LRRC3B, LRRC43, LRRC49, LRRC75B, LRRC8B, LRRC8D, LSM10, LSM6, LST1, LTBP4, LTBR, LTC4S, LTF, LY6E, LY86, LY96, LYN, LYVE1, LYZ, M1AP, MAB21L3, MAD2L2, MAEA, MAEL, MAFB, MAFF, MAFK, MAGI3, MAL, MAP1A, MAP2, MAP3K11, MAP3K6, MAP3K8, MAPK14, MAPK3, MAPK6, MARCKSL1, MARCO, MAST4, MATK, MATN2, MBOAT7, MCFD2, MCL1, MCTP2, ME1, MEFV, MEGF10, MEIS1, MERTK, METRNL, METTL1, METTL9, MFSD2B, MGAT2, MGAT5B, MICAL3, MICALL2, MICU1, MIDN, MILR1, MINDY2, MISP, MISP3, MITF, MKNK1, MLC1, MMP12, MMP19, MMP25, MMP27, MMP8, MMRN1, MOB3B, MOB3C, MOGAT1, MORC3, MORN1, MOV10, MPEG1, MPIG6B, MPL, MPST, MPZL3, MRAP2, MRAS, MRC1, MSL3, MSN, MSR1, MSRB2, MTCL1, MTF1, MTHFD2L, MTMR10, MX1, MX2, MXD1, MYD88, MYH11, MYL5, MYL9, MYLK, MYO18B, MYO1D, MYO1F, MYOF, N4BP1, NACC2, NAGLU, NAMPT, NAPA, NAV1, NBN, NCBP2L, NCF1, NCK2, NCKIPSD, NDE1, NDFIP1, NDN, NECAB3, NEDD9, NEO1, NFAM1, NFE2, NFIL3, NFKB2, NFKBIA, NFKBIE, NFYA, NHERF4, NIBAN2, NID1, NINJ1, NKD1, NKIRAS2, NLGN3, NLRC5, NLRP3, NMI, NOD1, NOL3, NOS1AP, NOS3, NOSTRIN, NOTCH1, NOTCH2, NPAS4, NPC2, NPFFR1, NPRL3, NR1H3, NR1I3, NR4A1, NRGN, NRN1, NRP2, NT5C3A, NT5C3B, NTAN1, NUB1, NUCB1, NUCB2, NUP205, NXN, NXPH4, OAS1, OAS2, OAS3, OASL, OCRL, OGFOD3, OLFM1, OLR1, OPTN, OR51E2, ORAI2, ORAI3, ORMDL3, OS9, OSBP2, OSBPL11, OSCAR, OSCP1, OSM, OSTM1, OTOF, OVGP1, OXCT1, P2RX1, P2RX4, P2RY11, P2RY12, P2RY13, P2RY14, P2RY2, P2RY6, PADI2, PAK1, PALM, PANX1, PAQR8, PARM1, PARP11, PARP12, PARP14, PARP15, PARP3, PARP9, PAX8, PBX1, PCDH1, PCDH15, PCGF5, PCLO, PCNX1, PCYT1A, PCYT1B, PDCD1LG2, PDE10A, PDE4A, PDE4B, PDE5A, PDGFA, PDGFD, PDGFRB, PDIA3, PDK3, PDK4, PDLIM4, PDZD2, PDZD8, PECAM1, PEX11B, PFKFB3, PFKFB4, PGK1, PGM1, PGS1, PHACTR1, PHF11, PHLDB2, PHTF1, PHYHIPL, PIDD1, PIEZO2, PIK3R5, PKM, PLA2G2F, PLA2G3, PLA2G4A, PLA2G5, PLCB4, PLCD3, PLD3, PLEK, PLEKHA4, PLEKHG6, PLEKHO1, PLIN3, PLOD1, PLOD3, PLSCR1, PLSCR3, PLSCR4, PLSCR5, PLTP, PLVAP, PLXNA2, PLXNA4, PLXNB3, PM20D1, PM20D2, PMFBP1, PML, PMP22, PNKD, PNP, PODXL2, POLR2E, POPDC2, POU2F3, PPA1, PPBP, PPM1E, PPM1N, PPP1R12C, PPP1R14A, PPP1R16A, PPP1R3B, PRADC1, PRAG1, PRDM1, PRDX5, PREX1, PRKAB1, PRKAR1B, PRKAR2B, PRKD1, PRKG1, PROK2, PROS1, PROSER2, PRPH2, PRR13, PRR5, PRRX1, PRRX2, PRSS57, PSAP, PSEN2, PSMA6, PSMB10, PSMB8, PSMB9, PSME2, PSME3IP1, PSTPIP2, PTAFR, PTCHD4, PTGER1, PTGER4, PTGIR, PTGR1, PTGS1, PTK2, PTK2B, PTPN1, PTPRJ, PTPRO, PTTG1IP, PWWP2B, PXN, PYCARD, PYGM, RAB1B, RAB20, RAB22A, RAB29, RAB32, RAB39A, RAB3D, RAB7A, RAB7B, RAB8A, RAB9A, RAD52, RALB, RAMP1, RARA, RARRES2, RASGEF1A, RASGRP4, RASL11A, RASSF4, RBBP6, RBCK1, RBM43, RBM47, RBPMS, RBPMS2, RDH16, REEP2, REM1, REPS2, RERE, RET, RETN, RFT1, RGL1, RGR, RGS1, RGS18, RGS19, RGS3, RGS6, RHBDD2, RHBDF2, RHBDL2, RHOC, RHOG, RIGI, RILPL2, RIMOC1, RIN2, RIPK2, RIPOR3, RND3, RNF139, RNF169, RNF213, RNF24, RORB, RP2, RPS6KC1, RRAS, RSAD2, RTN2, RTP4, RUFY4, RUNX2, RXFP1, RXRA, RYR1, S100A12, S100A16, S100A2, S100A4, S100A6, S100A8, S100P, SAMD4A, SAMD9L, SAMHD1, SARM1, SASS6, SAT1, SBNO2, SBSN, SCARB1, SCARB2, SCG3, SCLT1, SCN1B, SCN9A, SCNN1A, SCPEP1, SCRN1, SCTR, SCYL2, SDC2, SDF4, SDK1, SDR9C7, SEC14L1, SEC14L5, SEC23B, SEC24D, SEL1L3, SELL, SELP, SEMA3C, SEMA7A, SENP8, SERPIND1, SERPINE2, SERPING1, SERPINH1, SESTD1, SEZ6L2, SFXN5, SGIP1, SGMS2, SH2B2, SH2D3A, SH2D4A, SH3BGRL, SH3BGRL2, SH3BP2, SH3TC1, SHFL, SHOX2, SIAE, SIDT2, SIGLEC1, SIPA1L1, SKAP2, SLAMF8, SLC10A6, SLC11A1, SLC12A3, SLC13A5, SLC15A3, SLC16A13, SLC16A3, SLC16A7, SLC19A3, SLC22A15, SLC22A23, SLC22A7, SLC25A11, SLC25A20, SLC25A29, SLC25A37, SLC25A47, SLC25A48, SLC26A8, SLC2A10, SLC2A13, SLC2A2, SLC2A6, SLC30A1, SLC31A1, SLC31A2, SLC35E4, SLC35F6, SLC35H1, SLC38A12, SLC3A2, SLC46A1, SLC4A9, SLC66A2, SLC67A1, SLC67A2, SLC6A12, SLC6A13, SLC6A4, SLC6A6, SLC7A8, SLC8A1, SLC8A2, SLC9A1, SLC9A2, SLC9B1, SLCO2A1, SLIT1, SLITRK2, SLITRK6, SLX4IP, SMAD1, SMAGP, SMC2, SMIM3, SMOX, SMPD3, SMPDL3A, SMS, SMTN, SMTNL1, SNAP23, SNTA1, SNX10, SNX18, SNX7, SOAT1, SOCS1, SOCS3, SOD3, SORL1, SORT1, SOX5, SP100, SPART, SPATA6, SPATC1, SPATS2L, SPI1, SPIC, SPINT1, SPMIP3, SPNS3, SPRED1, SPRED3, SPRY1, SRC, SRR, SSC5D, ST3GAL2, ST6GALNAC4, ST8SIA6, STARD13, STARD5, STAT1, STAT2, STAT3, STBD1, STEAP4, STK24, STK3, STK40, STOM, STOML1, STON2, STPG1, STRA8, STRC, STRIP2, STX11, STX17, STX18, STX2, STYK1, SUCLG1, SUPT4H1, SUSD6, SVEP1, SYNDIG1L, SYNJ1, SYT11, SYT16, SYTL4, TAC3, TAGLN, TAP1, TAPBP, TAPBPL, TASL, TAX1BP3, TBC1D16, TBC1D2, TBC1D2B, TCF7L2, TCIRG1, TCN2, TDRD7, TDRD9, TENM3, TENT2, TENT4A, TENT5A, TERF2IP, TFE3, TFEC, TFPI, TGFA, TGFB1, TGFB1I1, TGIF2-RAB5IF, THAP5, THEMIS2, THY1, TIAM2, TIFAB, TIGD2, TIMP1, TIMP3, TLCD4-RWDD3, TLE3, TLL2, TLNRD1, TLR1, TLR2, TLR4, TLR7, TM4SF1, TMBIM1, TMCC3, TMCO4, TMEM106A, TMEM11, TMEM127, TMEM140, TMEM150B, TMEM154, TMEM170B, TMEM184B, TMEM205, TMEM229B, TMEM26, TMEM268, TMEM37, TMEM51, TMEM52B, TMEM54, TMEM92, TMPRSS2, TMTC4, TNFAIP2, TNFAIP3, TNFAIP6, TNFRSF11A, TNFRSF14, TNFRSF1A, TNFRSF1B, TNFSF10, TNFSF13, TNFSF13B, TNFSF15, TNIP1, TNIP3, TNNT2, TNS1, TNS3, TOM1, TOMM40L, TOP1, TOR3A, TOR4A, TPP1, TRAFD1, TRANK1, TRAPPC5, TREM2, TREML1, TREX1, TRIM14, TRIM21, TRIM22, TRIM25, TRIM38, TRIM8, TRIM9, TRPC6, TRPM1, TRPM2, TRPM5, TRPM6, TSC22D2, TSEN34, TSHZ3, TSPAN12, TSPAN15, TSPAN2, TSPAN9, TSPO, TTC16, TTC21A, TTC23, TTC29, TTC9C, TTLL6, TTLL8, TTYH3, TUBA8, TUBB1, TUBB6, TUFT1, TULP2, TULP4, TXLNB, TXN2, TYROBP, UAP1L1, UBA7, UBAP1, UBE2A, UBE2H, UBE2L6, UGP2, UNC119, UNC93B1, UPP1, UROS, USF1, USHBP1, USP25, USP35, USP38, VAC14, VAMP5, VASH2, VASP, VCAM1, VCAN, VCPIP1, VLDLR, VMP1, VNN1, VPREB1, VPREB3, VPS54, VSIG1, VSIG10, VSIG2, VSIR, VSTM2A, VTA1, VWA5A, VWCE, VWF, WARS1, WBP1, WDFY3, WLS, WNK4, WWTR1, XDH, XIAP, XPO1, XPO6, YAF2, YBX3, YPEL5, YWHAG, ZBBX, ZBTB16, ZC3H12C, ZCCHC2, ZDHHC12, ZDHHC19, ZDHHC2, ZDHHC3, ZEB2, ZER1, ZFAND2A, ZFHX3, ZFP36, ZNF385A, ZNF467, ZNF512, ZNF516, ZNF597, ZNF618, ZNF697, ZNFX1, ZSWIM4, ZYX

Column: mmc2.xlsx-TableS1-Unnamed_8
Caption: uninfected controls. Among different sets of DEGs identified over time in females and males (**Tables S1**)  Table S1. Female ferrets: Differentially expression genes, related to Figure 2
Genes (1661): AAMDC, ABCA6, ABCB11, ABCC5, ABCC6, ABHD12B, ABI3, ABLIM3, ACE, ACKR1, ACKR2, ACKR4, ACOT11, ACOT12, ACP4, ACRV1, ACSL1, ACTA2, ACTL7B, ACTN3, ACVR2B, ADAM12, ADAM19, ADAMTS1, ADAMTS14, ADAT3, ADCY3, ADCYAP1R1, ADGRA2, ADGRB2, ADGRD2, ADGRF1, ADGRL2, ADGRL3, ADORA2B, ADTRP, AEBP1, AFF3, AFP, AGER, AGR2, AGTR1, AHI1, AHSP, AJUBA, AK5, AKAP5, AKT3, ALAD, ALAS2, ALDH1A2, ALDOC, ALG13, ALOX15, ALPK2, AMACR, AMBN, AMFR, AMIGO1, AMPH, AMT, AMZ1, ANGPTL8, ANKAR, ANKFN1, ANKRD2, ANKRD24, ANKRD35, ANKRD55, ANKRD6, ANKRD66, ANO9, ANP32E, ANTXR1, ANXA9, APBB2, APOLD1, APPL2, AQP3, AR, ARHGAP33, ARHGAP42, ARHGEF10, ARHGEF17, ARHGEF26, ARHGEF37, ARHGEF4, ARHGEF40, ARHGEF5, ARL10, ARL4A, ARL4C, ARL6, ARMCX5, ARPP21, ARTN, ASB1, ASB15, ASB5, ASIC4, ASNS, ASPM, ASPN, ASPNAT, ASTN1, ATM, ATP5IF1, ATP6V0D2, ATP8B1, ATP8B3, AUNIP, AUTS2, AVPI1, AWAT2, AXIN2, AZGP1, B3GALNT1, B3GNT5, B4GALNT1, B4GALNT3, B4GALNT4, B4GALT4, BACH2, BAG2, BAIAP2L2, BAIAP3, BANK1, BARX2, BBS2, BBS7, BCAR3, BCAS1, BCL11B, BCL9L, BDH2, BEND3, BEND4, BEX4, BGLAP, BICC1, BICD1, BICDL1, BKGD, BLVRB, BMP10, BMP2, BMP4, BMPR1A, BMPR1B, BPGM, BPHL, BPIFB3, BPIFB4, BPIFC, BRCA2, BRINP2, BSDC1, BSPRY, BTBD3, BTLA, C11orf71, C16orf86, C17orf78, C18orf54, C1orf141, C20orf96, C2orf69, C2orf72, C2orf80, C6, CA1, CA9, CABLES1, CABYR, CACNA1G, CACNA2D3, CACNB1, CACNB2, CACNG8, CADM4, CADPS2, CALB2, CALCOCO1, CALHM2, CAMK1D, CAMK2A, CAMKV, CAMSAP3, CAND2, CAPN11, CAPN14, CAPRIN2, CAPSL, CARD14, CARHSP1, CATSPERE, CAVIN1, CAVIN3, CBLIF, CBR1, CCDC136, CCDC149, CCDC175, CCDC32, CCDC39, CCDC6, CCDC8, CCDC85A, CCDC89, CCDC92, CCK, CCL22, CCN5, CCNA1, CCNA2, CCNB3, CCR7, CCSER2, CCT6B, CD101, CD1D, CD2, CD247, CD27, CD276, CD28, CD3D, CD3E, CD3G, CD4, CD40LG, CD5, CD6, CD84, CD8A, CD99, CDAN1, CDC20, CDC25B, CDC34, CDC7, CDCA7L, CDH10, CDH16, CDH24, CDH3, CDHR3, CDIP1, CDK15, CDK2AP1, CDKN2A, CDKN2C, CDKN3, CDR2, CELA1, CELSR2, CENPE, CENPI, CENPO, CENPQ, CENPT, CENPU, CEP120, CEP162, CEP170B, CEP192, CEP290, CEP55, CEP72, CEP97, CERK, CERS4, CFAP20DC, CFAP52, CFAP69, CHAC1, CHCT1, CHD7, CHEK2, CHIA, CHIT1, CHL1, CHMP4B, CHPF, CHRDL1, CHST1, CHST10, CHST2, CHST7, CHTF18, CIDEA, CIDEC, CILK1, CILP, CIMAP2, CISD3, CKMT2, CLCA1, CLDN10, CLDN4, CLGN, CLIC2, CLIC6, CLIP4, CLNK, CLTCL1, CMA1, CMTM4, CNMD, CNR2, CNTN1, COBL, COBLL1, COL11A2, COL16A1, COL24A1, COL4A1, COL6A3, COL8A2, COPE, COX6A2, COX6B1, CPAP, CPB2, CPS1, CPXM1, CPXM2, CRAT, CRB3, CREB3L3, CREB5, CRH, CRMP1, CROCC, CROT, CRPPA, CRYBG2, CRYL1, CSF2, CSGALNACT1, CST6, CTBS, CTLA4, CTSE, CTSF, CTSW, CTTN, CTTNBP2, CUX2, CX3CL1, CX3CR1, CXCL8, CXCR3, CYB5A, CYB5R2, CYP1A1, CYP26C1, CYP27A1, CYP2B6, CYP2F1, CYP4B1, CYYR1, DAAM1, DACH1, DAPL1, DAW1, DBP, DBX2, DCAF12, DCAF6, DCHS1, DCK, DDAH1, DDB2, DDIAS, DDN, DDR1, DDX25, DEFB123, DEK, DEPDC1, DEPDC7, DGKA, DHRS7, DHRS9, DHX57, DIAPH3, DIPK2A, DKK2, DLC1, DLG5, DLGAP1, DLGAP3, DLK1, DLX2, DMAC2L, DMC1, DMGDH, DMPK, DMRT2, DMTN, DNAAF11, DNAAF4, DNAH10, DNAH2, DNAH7, DNAH9, DNAI1, DNAJA4, DNAJB13, DNAJB2, DNAJB8, DNAJC22, DNAJC27, DNAJC28, DNER, DNHD1, DOC2A, DOCK3, DOCK6, DPF1, DPH6, DPP4, DPT, DPYSL3, DPYSL5, DRC10, DRD3, DRD5, DSCC1, DSG2, DTX1, DTX4, DUS4L, DYNC2I1, DYRK2, DYRK4, DYSF, DZIP1L, E2F2, E2F5, E2F8, EBF3, EBF4, ECEL1, ECHDC2, EDA, EDAR, EDN1, EDNRA, EFCAB10, EFCAB5, EFCAB8, EFNA1, EFNB1, EFR3B, EFS, EGFL8, EGR3, ELAPOR1, ELF5, ELMO3, ELOB, ELOVL4, EMB, EMID1, EML1, EMP1, EN2, ENGASE, ENO2, ENOSF1, ENPP1, ENPP5, ENTPD2, EOMES, EPB41, EPB41L5, EPB42, EPHB6, EPN2, EPS8L3, EPX, EPYC, ERFE, ERFL, ERICH6, ERMAP, ERMN, ESM1, ESPN, ESR2, ESRP1, ETFBKMT, ETS1, ETV2, EVA1C, EXD1, EXTL1, F12, FA2H, FABP2, FABP4, FADS2, FADS6, FAIM, FAM117A, FAM149A, FAM161A, FAM180B, FAM227A, FAM241B, FAM81A, FANCC, FANCE, FANCG, FAR2, FARP2, FASLG, FAXDC2, FBN3, FBP1, FBXL16, FBXO16, FBXO5, FBXW12, FCER2, FDFT1, FECH, FER1L5, FFAR4, FGD6, FGF13, FGF18, FGF7, FGF9, FGFR3, FGL2, FHDC1, FHL2, FIBCD1, FIRRM, FKBP14, FKBP1B, FKBP8, FLT3, FLYWCH2, FN3K, FOLH1, FOXM1, FOXP3, FREM2, FREM3, FRK, FRMD3, FRMPD1, FRRS1, FRS3, FSD1L, FST, FSTL4, FUCA1, FUT1, FUT4, FZD3, G2E3, GAB1, GABRA2, GADL1, GAL3ST3, GALNT13, GALNT16, GALNT5, GAP43, GAREM1, GARIN5A, GASK1B, GATA3, GATA5, GATM, GCAT, GCFC2, GCGR, GCH1, GCM1, GCNT3, GDAP1, GDF9, GDNF, GDPD1, GFRA1, GGT7, GHITM, GJA3, GKN2, GLDC, GLDN, GLI2, GLIPR1L2, GLIS3, GLO1, GLRA1, GLUL, GNA12, GNAI1, GPA33, GPC3, GPD1, GPIHBP1, GPR143, GPR149, GPR155, GPR156, GPR157, GPR160, GPR162, GPR17, GPR171, GPR173, GPR174, GPR183, GPR20, GPR25, GPR3, GPR37L1, GPR75, GPRASP1, GPRASP2, GPRC5C, GPSM1, GPX1, GRAMD1C, GRAMD2B, GRB14, GREB1L, GRHL1, GRHL3, GRIA1, GRIK5, GRIN2B, GRIP1, GRM4, GRM5, GSPT2, GTF2IRD1, GTPBP8, GTSE1, GUK1, GZMK, H2AC20, H2AC25, HABP2, HAGH, HAL, HAUS1, HAUS3, HBQ1, HBS1L, HBZ, HDAC7, HDAC9, HEBP1, HECW2, HELLS, HES7, HGD, HMBS, HMCN1, HMMR, HOOK1, HOXA10, HOXA2, HOXA3, HOXA4, HOXA5, HOXA6, HOXA7, HOXB6, HOXB7, HOXC4, HOXC9, HPCAL4, HPGD, HPX, HR, HRH1, HRH2, HRH4, HS3ST2, HS3ST3B1, HSD11B1L, HSPA2, HUNK, IBSP, ICOS, ID1, ID3, IFITM10, IFITM5, IFNG, IFRD2, IFT57, IFT80, IGLON5, IGSF1, IGSF10, IGSF11, IGSF21, IGSF9B, IKZF4, IL11, IL13RA2, IL17RC, IL17RD, IL17RE, IL21, IL22RA1, IL23R, IL24, IL25, IL2RA, IL33R, IL36R, IL5RA, IL6, IL6ST, IL7R, IL9R, INKA2, INSM1, INSYN1, INTS6L, IQCH, IQCN, IQGAP2, IRAK2, IRF4, IRF6, ISCA1, ISLR, ISM1, ITGA2, ITGA3, ITGB1BP2, ITGB8, ITK, ITPKA, JADE1, JAKMIP1, JAKMIP2, JAKMIP3, JAM2, JAZF1, JCAD, JHY, JPH1, KCNA2, KCNA6, KCNB1, KCNC2, KCNF1, KCNJ11, KCNK10, KCNK5, KCNMB3, KCNMB4, KCNN2, KCNQ2, KCNQ4, KCP, KCTD19, KEL, KHDRBS3, KHK, KIAA1328, KIAA1549, KIAA1549L, KIAA1671, KIF11, KIF14, KIF15, KIF18B, KIF19, KIF1A, KIF7, KIRREL1, KIT, KLF9, KLHDC1, KLHL10, KLHL13, KLHL17, KLHL22, KLHL23, KLHL42, KLRB1, KNDC1, KNSTRN, KRABD3, KRT12, KRT19, KRT25, KRT26, KRT40, KRT80, KRTDAP, L1CAM, LAG3, LAMA3, LARP6, LAX1, LCK, LCN15, LDHD, LDLR, LDLRAD1, LDLRAP1, LEF1, LEP, LGALS1, LHFPL4, LIMS2, LIN28A, LIN7B, LIN9, LINGO1, LIPG, LIPH, LLGL2, LMCD1, LMNTD1, LMO7, LMTK1, LNP1, LONRF2, LOX, LOXHD1, LOXL1, LPAR3, LPAR5, LPCAT4, LRCH2, LRGUK, LRP12, LRP1B, LRP6, LRRC1, LRRC23, LRRC28, LRRC3, LRRC34, LRRC36, LRRC4, LRRC55, LRRC7, LRRC71, LRRC74B, LRRN1, LRRN2, LRRN4, LSS, LTBP3, LURAP1, LY6G5C, LYSMD2, LYSMD4, LZTS2, LZTS3, MAB21L1, MAGED1, MAGEE2, MAGEH1, MAGIX, MALT1, MAOA, MAOB, MAP2K6, MAP4K3, MAP4K4, MAPK10, MAPK4, MAPKBP1, MAPRE3, MAPT, MARK1, MARVELD2, MASP1, MATN1, MB, MBOAT2, MBOAT4, MCIDAS, MCM5, MCOLN3, MED15, MED28, MEF2C, MEIOB, MEMO1, MEOX2, MFHAS1, MFSD6L, MICAL2, MIMS2, MIP, MIPOL1, MIS18A, MIS18BP1, MKRN1, MKS1, MKX, MLF1, MME, MMP1, MMP13, MMP14, MMP17, MMP20, MMP21, MMP28, MMP7, MMP9, MNS1, MOS, MOSPD1, MPP2, MPP4, MPP7, MPZL2, MROH8, MRPL14, MS4A2, MS4A7, MSANTD2, MSH2, MSH6, MSRB3, MSX1, MTSS2, MXD3, MYEF2, MYF6, MYH1, MYO10, MYO15A, MYO16, MYORG, N4BP2L1, NAA16, NAA40, NAALADL2, NAB2, NAE1, NANOS3, NANP, NAP1L3, NAPB, NARF, NAV2, NCALD, NCAM2, NCAN, NCAPD3, NCAPH, NCKAP5, NCKAP5L, NCOA4, NCR1, NDRG2, NDST3, NDUFS3, NECTIN1, NEDD4, NEGR1, NEIL3, NEU2, NFATC2, NFIA, NGB, NGEF, NHERF2, NKPD1, NKX2-5, NLRC3, NLRC4, NLRP10, NME4, NOG, NOTCH3, NOVA2, NOX1, NOX3, NPAS2, NPAT, NPFFR2, NPNT, NPR1, NQO1, NR1D2, NR3C2, NRIP3, NRP1, NRXN2, NSD2, NSMF, NT5C, NT5E, NTHL1, NTS, NUCKS1, NUDT12, NUGGC, NUP107, NWD2, NYNRIN, OCIAD2, OCLN, OGDHL, OIT3, OLFML3, OPHN1, OPRK1, OR11H4, OR52B2, OSBPL6, OSR2, OTOA, OTOGL, OTUD6A, OTULINL, P2RY10, P3H3, P3H4, PABPC1, PACSIN3, PAK6, PALM3, PALMD, PAM16, PAPLN, PAQR5, PAQR7, PAQR9, PASK, PATJ, PBX4, PCBD1, PCDH10, PCDH18, PCDHB1, PCDHGA7, PCNT, PCP2, PCSK1N, PCSK6, PDCD4, PDE1B, PDE1C, PDE2A, PDE4D, PDE6C, PDGFB, PDGFRA, PEG3, PENK, PERP, PEX11A, PFKM, PFN2, PGAP4, PGBD2, PHC1, PHF7, PHKA1, PHLDB1, PHLPP2, PHOSPHO1, PHOSPHO2, PHTF2, PIANP, PIGR, PIGU, PIK3C2B, PIK3R6, PITHD1, PIWIL2, PIWIL4, PKD1, PKDCC, PKLR, PKP2, PLA2G10, PLA2G2C, PLA2G4F, PLA2G6, PLB1, PLCE1, PLCG1, PLCL1, PLEKHA5, PLEKHA6, PLEKHA7, PLEKHD1, PLEKHG5, PLEKHN1, PLK4, PLP1, PLXDC1, PLXDC2, PLXNB1, PLXND1, PMEL, PMEPA1, PNMA6A, PNMA8A, POC1A, POLA1, POMK, PON1, PON2, PON3, POU6F1, PPARG, PPFIA4, PPM1J, PPP1R26, PPP1R36, PPP2R2B, PPP2R2C, PPY, PRDX2, PRICKLE1, PRIM2, PRKCZ, PRKRA, PRLR, PROKR1, PRPF40B, PRR11, PRRT1, PRRT2, PRSS23, PRSS54, PSMC3IP, PSPH, PTCH1, PTGER3, PTGS2, PTK7, PTPA, PTPN21, PTPRB, PTPRF, PTPRG, PTPRM, PTPRN, PTPRR, PTPRS, PTPRT, PTPRU, PTPRZ1, PTRHD1, PURG, PVRIG, PXDNL, PYGO1, PYROXD2, QSER1, R3HDM4, RAB33B, RAB3B, RAB3C, RAB40B, RABEP2, RAC3, RAD17, RAD51, RAG1, RAG2, RALGPS2, RANBP3L, RAP1GAP, RAPH1, RARRES1, RASAL1, RASD1, RASEF, RASGRF2, RASL10B, RASSF8, RASSF9, RBBP7, RBFOX2, RBL1, RBM20, RBM38, RBMS3, RBP1, RBP4, RCAN3, RD3, RECQL4, RFLNA, RFTN2, RFX8, RGCC, RGS11, RGS16, RGS4, RGS8, RGSL1, RHO, RHOV, RIBC2, RIC3, RIIAD1, RILPL1, RIMS3, RIOK3, RLIG1, RMND5A, RNF10, RNF11, RNF123, RNF125, RNFT2, ROBO2, ROBO4, RORA, RORC, RPA1, RPH3AL, RPL22L1, RPLP0, RPS29, RPS6KA6, RPS6KL1, RRAS2, RRM2, RTN4R, RTN4RL1, RTN4RL2, RTP1, RUNDC3A, RWDD3, RYK, S1PR3, SACK1D, SALL2, SAMD10, SAMD11, SAMM50, SANBR, SAT2, SATB1, SAXO6, SBSPON, SCAND3, SCARF1, SCARF2, SCIN, SCLY, SCMH1, SCN3A, SCN4A, SCP2D1, SCRN2, SCUBE1, SDC3, SDR16C5, SELENBP1, SEMA5A, SEMA6A, SEMA6C, SEMA6D, SEPSECS, SEPTIN11, SEPTIN8, SERPINE1, SERPINI2, SESN1, SESN3, SETBP1, SETD6, SFMBT2, SFXN2, SFXN3, SGCB, SGCD, SGCE, SGF29, SGK2, SGO2, SH3BP5, SH3RF1, SH3YL1, SHANK1, SHANK2, SHE, SHISA4, SHROOM1, SHROOM2, SIX4, SKA1, SKAP1, SLAIN1, SLAMF9, SLC12A1, SLC12A2, SLC12A8, SLC13A1, SLC13A2, SLC14A2, SLC15A2, SLC16A6, SLC18A2, SLC18B1, SLC19A2, SLC1A7, SLC22A17, SLC24A5, SLC25A13, SLC25A27, SLC25A34, SLC25A35, SLC25A39, SLC25A4, SLC25A41, SLC29A4, SLC2A8, SLC34A3, SLC35F2, SLC35G2, SLC38A11, SLC38A5, SLC39A2, SLC43A1, SLC43A3, SLC44A3, SLC45A1, SLC45A2, SLC4A1, SLC4A7, SLC6A18, SLC6A3, SLC6A5, SLC6A9, SLC7A6, SLC9A7, SLC9B2, SLCO5A1, SLF1, SLITRK5, SMAD6, SMAD7, SMC4, SMCO2, SMPX, SMYD1, SNAP25, SNCB, SNPH, SNRPD2, SNX22, SNX29, SNX9, SOCS2, SORBS1, SORBS3, SORCS3, SOWAHA, SOX30, SOX6, SOX8, SP6, SPAG1, SPAG5, SPAG6, SPATA4, SPATC1L, SPDL1, SPECC1, SPEF2, SPHK1, SPINDOC, SPINK4, SPMAP2, SPMIP6, SPON1, SPP1, SPSB1, SPTA1, SPTB, SPTBN4, SQLE, SRFBP1, SRPX, SRSF12, SSBP4, SST, SSX2IP, ST6GALNAC3, STAMBPL1, STAT4, STIL, STIM2, STK38, STK39, STKLD1, STOML3, STOX1, STRA6, STRADB, STX19, STX1A, STX1B, STYXL1, SUGCT, SULF1, SULT1C4, SULT2B1, SULT4A1, SUV39H1, SV2A, SV2C, SYDE2, SYN2, SYNE2, SYNGR4, SYNPO, SYNPO2, SYP, SYT17, SYT2, SYT3, TAC1, TAFA2, TAFA4, TANC1, TARS3, TAS2R5, TBC1D10B, TBC1D4, TBR1, TBX18, TBXT, TCEA3, TCF19, TCF7, TCF7L1, TDP2, TEAD3, TEKT2, TENT5C, TESPA1, TEX36, TEX9, TF, TFAP2B, TFRC, TGFB3, TGM2, TH, THBS3, THBS4, THEMIS, THNSL2, TIAM1, TICRR, TIE1, TIGD4, TIMP4, TKTL2, TLE6, TLN2, TLR3, TLX2, TMCC2, TMEFF2, TMEM114, TMEM120B, TMEM132E, TMEM150C, TMEM156, TMEM171, TMEM196, TMEM198, TMEM204, TMEM215, TMEM25, TMEM273, TMEM38A, TMEM53, TMEM59L, TMEM64, TMEM71, TMEM81, TMEM9, TMLHE, TMOD2, TMPRSS12, TMPRSS13, TMPRSS5, TMTC2, TNC, TNF, TNFRSF13B, TNFRSF17, TNFRSF4, TNFSF11, TNNI2, TOGARAM2, TOP2A, TPBGL, TPM2, TPPP, TPRG1, TPT1, TRAF3IP3, TRAF5, TRAT1, TRDN, TRERF1, TRH, TRIB2, TRIL, TRIM10, TRIM3, TRIM46, TRIM50, TRIM58, TRIM65, TRIML1, TRNP1, TROAP, TRPM3, TRPM8, TRUB1, TSKS, TSPAN1, TSPAN10, TSPAN11, TSPAN13, TSPAN3, TSPAN33, TSPO2, TSPYL2, TTC21B, TTC34, TTC38, TTK, TUBA4A, TUSC3, TXK, TXNL1, TYMS, UBA52, UBAP2, UBASH3A, UBE2E3, UBE2O, UBE2R2, UBXN6, UMODL1, URGCP, USP13, USP20, VAMP1, VANGL2, VEGFA, VIPR1, VIPR2, VPS37D, VSTM2L, VSTM4, VWA2, VWA3B, VWA5B2, WASF1, WBP2NL, WDR31, WDR35, WDR62, WDR72, WFDC1, WIPF3, WNT1, WNT11, WNT16, WNT2B, WNT8A, WNT9A, WRNIP1, WSCD2, WWC1, WWC3, XRCC2, XYLB, YAP1, YBX1, YBX2, YOD1, YPEL1, ZAN, ZAP70, ZBED5, ZBTB47, ZBTB7C, ZC2HC1B, ZC2HC1C, ZC3H8, ZCCHC14, ZDHHC1, ZFHX2, ZFP69, ZFTA, ZFYVE28, ZG16, ZHX3, ZKSCAN2, ZMAT1, ZMAT2, ZMYM3, ZNF157, ZNF182, ZNF2, ZNF219, ZNF285, ZNF287, ZNF329, ZNF331, ZNF345, ZNF354B, ZNF365, ZNF383, ZNF385C, ZNF395, ZNF423, ZNF461, ZNF512B, ZNF527, ZNF569, ZNF570, ZNF571, ZNF575, ZNF630, ZNF652, ZNF662, ZNF667, ZNF703, ZNF71, ZNF713, ZNF774, ZNF827, ZNF831, ZNRF3, ZP1, ZSCAN10, ZSCAN26, ZSWIM7, ZW10
